Paper: PMC7946690
Gene lists read by software from the paper's tables and supplementary files (Rummagene). Names were converted to human gene symbols, whatever the organism studied; row order is not kept.

Column: 40618_2020_Article_1381.nxml--AR_mRNA_expression
Caption: Likewise, the mRNA expression of genes involved in glucose transport and insulin signaling (GLUT2, GLUT**4**)  Association between AR mRNA and the expression of target genes related to lipid metabolism, lipid handling, glycogen synthesis, glucose transport and insulin-signaling in the liverLipid metabolism-related genesACAT1ACC1ACLY1ChREBPCPT1ELOVL6FASHMGCRHMGCSLXRPPARαPPARδPPARγSCD1SREBF1SREBF2Lipid handling-related genesPLINSNAP23STX5VAMP4Glycogen synthesis-related genesGCKGYS2PGM1Glucose Transport- and Insulin signaling-related genesGLUT2GLUT4IRS1STAMP2
Genes (19): SREBF1 STEAP4 HMGCR FAS GYS2 VAMP4 SCD STX5 ACAT1 PLIN1 GCK SNAP23 SREBF2 IRS1 SLC2A4 SLC2A2 HMGCS1 ELOVL6 PGM1
